Paper: PMC3225638
Gene lists read by software from the paper's tables and supplementary files (Rummagene). Names were converted to human gene symbols, whatever the organism studied; row order is not kept.

Column: v1.xml-Table_1-mRNA
Genes (9): HDAC1, HDAC10, HDAC2, HDAC3, HDAC4, HDAC5, HDAC7, HDAC8, HDAC9
